Paper: PMC11343874
Gene lists read by software from the paper's tables and supplementary files (Rummagene). Names were converted to human gene symbols, whatever the organism studied; row order is not kept.

Column: 795_2024_Article_392.nxml-Table_1-Antibody
Genes (7): CD34, CD8A, CEACAM8, DDIT4, KRT7, PDPN, TAGLN
